Paper: PMC5133505
Source: Rummagene, which extracts columns of genes from supplementary tables. Genes are given as human symbols even where the study used another organism, and not in the table's order.

Column: 12919_2016_Article_17.nxml--Gene
Caption: min using a single core of i7 4700 CPU with 8 GB memory. Table **1**  Summary of top 5 genes associated with SBP, DBP, and HTNTMEM222MIS12PDE4ADNAH12MAGPHOX2AZNF274GHRLALX4TM2D1TRA2BHIBADHZZEF1SLC22A5
Genes (14): ZZEF1 SLC22A5 PHOX2A ALX4 PDE4A HIBADH ZNF274 TRA2B MIS12 TM2D1 GHRL TMEM222 DNAH12 MAG
